Paper: PMC10875331
Gene lists read by software from the paper's tables and supplementary files (Rummagene). Names were converted to human gene symbols, whatever the organism studied; row order is not kept.

Column: BLOODA_ADV-2023-011262-mmc2.xlsx-Table_S1-Approved_Symbol
Genes (504): ABL1, ABRAXAS1, ACVR1, AGO1, AGO2, AKT1, AKT2, AKT3, ALB, ALK, ALOX12B, AMER1, ANKRD11, APC, APLNR, AR, ARAF, ARHGAP35, ARID1A, ARID1B, ARID2, ARID5B, ASXL1, ASXL2, ATM, ATR, ATRX, ATXN7, AURKA, AURKB, AXIN1, AXIN2, AXL, B2M, BABAM1, BAP1, BARD1, BBC3, BCL10, BCL2, BCL2L1, BCL2L11, BCL6, BCOR, BIRC3, BLM, BMPR1A, BRAF, BRCA1, BRCA2, BRD4, BRIP1, BTK, CALR, CARD11, CARM1, CASP8, CBFB, CBL, CCND1, CCND2, CCND3, CCNE1, CCNQ, CD274, CD276, CD79A, CD79B, CDC42, CDC73, CDH1, CDK12, CDK4, CDK6, CDK8, CDKN1A, CDKN1B, CDKN2A, CDKN2B, CDKN2C, CEBPA, CENPA, CHEK1, CHEK2, CIC, CMTR2, COP1, CREBBP, CRKL, CRLF2, CSDE1, CSF1R, CSF3R, CTCF, CTLA4, CTNNB1, CTR9, CUL3, CXCR4, CYLD, CYP19A1, CYSLTR2, DAXX, DCUN1D1, DDR2, DICER1, DIS3, DNAJB1, DNMT1, DNMT3A, DNMT3B, DOT1L, DROSHA, DUSP4, E2F3, EED, EGFL7, EGFR, EIF1AX, EIF4A2, EIF4E, ELF3, ELOC, EP300, EPAS1, EPCAM, EPHA3, EPHA5, EPHA7, EPHB1, ERBB2, ERBB3, ERBB4, ERCC2, ERCC3, ERCC4, ERCC5, ERF, ERG, ERRFI1, ESR1, ETAA1, ETV1, ETV6, EZH1, EZH2, FANCA, FANCC, FAT1, FBXW7, FGF19, FGF3, FGF4, FGFR1, FGFR2, FGFR3, FGFR4, FH, FLCN, FLT1, FLT3, FLT4, FOXA1, FOXF1, FOXL2, FOXO1, FOXP1, FUBP1, FYN, GAB1, GAB2, GATA1, GATA2, GATA3, GLI1, GNA11, GNAQ, GNAS, GNB1, GPS2, GREM1, GRIN2A, GSK3B, H1-2, H2BC5, H3-3A, H3-3B, H3-4, H3-5, H3C1, H3C10, H3C11, H3C12, H3C13, H3C14, H3C2, H3C3, H3C4, H3C6, H3C7, H3C8, HGF, HLA-A, HLA-B, HLA-C, HNF1A, HOXB13, HRAS, ICOSLG, ID3, IDH1, IDH2, IFNGR1, IGF1, IGF1R, IGF2, IKBKE, IKZF1, IL10, IL7R, INHA, INHBA, INPP4A, INPP4B, INPPL1, INSR, IRF4, IRS1, IRS2, JAK1, JAK2, JAK3, JUN, KBTBD4, KDM5A, KDM5C, KDM6A, KDR, KEAP1, KIT, KLF4, KLF5, KMT2A, KMT2B, KMT2C, KMT2D, KMT5A, KNSTRN, KRAS, LATS1, LATS2, LMO1, LYN, LZTR1, MAD2L2, MALT1, MAP2K1, MAP2K2, MAP2K4, MAP3K1, MAP3K13, MAP3K14, MAPK1, MAPK3, MAPKAP1, MAX, MCL1, MDC1, MDM2, MDM4, MED12, MEF2B, MEN1, MET, MGA, MITF, MLH1, MLLT1, MPL, MRE11, MSH2, MSH3, MSH6, MSI1, MSI2, MST1, MST1R, MTAP, MTOR, MUTYH, MYC, MYCL, MYCN, MYD88, MYOD1, NADK, NBN, NCOA3, NCOR1, NEGR1, NF1, NF2, NFE2L2, NFKBIA, NKX2-1, NKX3-1, NOTCH1, NOTCH2, NOTCH3, NOTCH4, NPM1, NRAS, NSD1, NSD2, NSD3, NTHL1, NTRK1, NTRK2, NTRK3, NUF2, NUP93, PAK1, PAK5, PALB2, PARP1, PAX5, PBRM1, PDCD1, PDCD1LG2, PDGFRA, PDGFRB, PDPK1, PGBD5, PGR, PHF6, PHOX2B, PIK3C2G, PIK3C3, PIK3CA, PIK3CB, PIK3CD, PIK3CG, PIK3R1, PIK3R2, PIK3R3, PIM1, PLCG2, PLK2, PMAIP1, PMS1, PMS2, PNRC1, POLD1, POLE, POT1, PPARG, PPM1D, PPP2R1A, PPP4R2, PPP6C, PRDM1, PRDM14, PREX2, PRKAR1A, PRKCI, PRKD1, PRKN, PTCH1, PTEN, PTP4A1, PTPN11, PTPRD, PTPRS, PTPRT, RAB35, RAC1, RAC2, RAD21, RAD50, RAD51, RAD51B, RAD51C, RAD51D, RAD52, RAD54L, RAF1, RARA, RASA1, RB1, RBM10, RECQL, RECQL4, REL, REST, RET, RHEB, RHOA, RICTOR, RIT1, RNF43, ROS1, RPS6KA4, RPS6KB2, RPTOR, RRAGC, RRAS, RRAS2, RTEL1, RUNX1, RXRA, RYBP, SCG5, SDHA, SDHAF2, SDHB, SDHC, SDHD, SERPINB3, SERPINB4, SESN1, SESN2, SESN3, SETD2, SETDB1, SF3B1, SH2B3, SH2D1A, SHOC2, SHQ1, SLFN11, SLX4, SMAD2, SMAD3, SMAD4, SMARCA2, SMARCA4, SMARCB1, SMARCD1, SMARCE1, SMO, SMYD3, SOCS1, SOS1, SOX17, SOX2, SOX9, SPEN, SPOP, SPRED1, SPRTN, SRC, SRSF2, STAG2, STAT3, STAT5A, STAT5B, STK11, STK40, SUFU, SUZ12, SYK, TAP1, TAP2, TBX3, TCF3, TCF7L2, TEK, TENT5C, TERT, TET1, TET2, TGFBR1, TGFBR2, TMEM127, TMPRSS2, TNFAIP3, TNFRSF14, TOP1, TP53, TP53BP1, TP63, TRAF2, TRAF7, TRIP13, TSC1, TSC2, TSHR, U2AF1, UPF1, USP8, VEGFA, VHL, VTCN1, WHR1, WT1, WWTR1, XIAP, XPO1, XRCC2, YAP1, YES1, ZFHX3, ZNRF3, ZRSR2
